Paper: PMC9849812
Source: Rummagene, which extracts columns of genes from supplementary tables. Genes are given as human symbols even where the study used another organism, and not in the table's order.

Column: Data_Sheet_1.docx-0-Target
Caption: gene expression was quantified using the standard 2−△△Ct method. Primer sequences are listed in **Supplementary Table 1**  Click here for additional data file
Genes (8): CCL2, FFAR2, FFAR3, FFAR4, GAPDH, IL10, IL13, IL6
